Paper: PMC4369728
Source: Rummagene, which extracts columns of genes from supplementary tables. Genes are given as human symbols even where the study used another organism, and not in the table's order.

Column: fonc-05-00063.nxml--Others
Caption: system, immune response, or immune-related pathways, such as IFN-γ signaling and chemokine response (Table **3**)  Immune-related proteins secreted uniquely by CAFs from CRC and by the combination of CAFs and recombinant TGF-β1-treated MSCs according to their categoryCD44PPP2CAPPP2R1AGBP-1GBP-2IFNGISG-15
Genes (9): AGT, CD44, CLTB, IGFBP1, MMP3, PA2G4, PPP2CA, PPP2R1A, UBE2D3

Column: fonc-05-00063.nxml--Interferon_signaling
Genes (5): CD44, GBP1, IFNG, PPP2CA, PPP2R1A
